Paper: PMC7859632
Gene lists read by software from the paper's tables and supplementary files (Rummagene). Names were converted to human gene symbols, whatever the organism studied; row order is not kept.

Column: Table_2.xls-Table_S2_acute_-_convalescence-Table_S2_Differentially_expressed_genes_between_acute_and_convalescence_RV_infected_children_according_to_Deseq2_corrected_by_age_and_gender
Caption: in the infected children (RVinf acute phase and RVinf convalescent phase) vs. controls ( **Table S2**)  Differentially expressed genes between controls and vaccinated/RV infected according to Deseq2 corrected by age and gender  Click here for additional data file
Genes (556): UBE2C SLC44A1 BTG1 POMP IRF4 C22orf39 CFAP57 KIF24 RAD52 KIF11 SLC46A3 CIT CDCA8 MCEMP1 PLXDC1 MELK CINP ZC3H12A HEMK2 LMNB2 CNKSR1 EXO1 STT3A REXO5 G0S2 PRDX4 CDCA3 ESCO2 COPB2 KIF18B B3GNT9 TXNDC5 ARHGDIA ATP5F1B GLDC RIPOR3 RIMKLB BUB1 MYL6B ADAMTS5 NOL4L LDHA NUGGC TNFRSF25 PSMD7 PSMB7 ALG5 UHRF2 ADA AARS1 COPE GPANK1 C17orf67 E2F1 ABCB9 TRAM2 TKFC TMED2 SPAG5 ACOXL CDC25C SLC35B2 MDH2 SIGLEC1 PSMD14 TMEM255A EMC7 FCER1A ATAT1 MALT1 HPDL RBM5 CEP128 STXBP2 SLC16A14 LGALS1 TGFBR2 LRRC59 DHDDS CALU SPATA24 PSMD4 FICD CSTF2 NEU1 CDKN2C ZNF404 BOD1 SSBP2 PDIA5 CHEK1 UCK2 ORC2 ESPL1 DERL3 GBA1 H1-10 CCDC69 PRDM11 TBL2 ST7 CCDC86 PRDX1 DEPP1 ALAS1 GPR84 CCR10 LUC7L TRIP13 RETN GSTZ1 SYPL1 PRTN3 PHGDH SEC23B CTSD MAN1A1 TUBB4B PLOD1 ARF4 CD177 ACTMAP DUSP5 PBX4 RAD51 TRABD2A ZSWIM7 CAMK2D PKMYT1 TNFRSF17 NT5DC2 SEC61A1 TTK ZBTB46 LILRB4 PSMB6 ARL10 CUZD1 GINS4 NAPEPLD DISP1 CLDN12 HM13 H1-2 GALK2 NSMCE3 PCCB SLC1A4 EBP MRPL12 STIL FH SH3RF1 AGTRAP PPIB HNRNPAB PSMC1 RBM48 CD200 MYBL2 IRF2BP2 SURF4 COQ10A TNFRSF10D CENPO ANKLE2 C1QB HYOU1 CLPTM1L CHAF1B GINS2 SHCBP1 ORMDL2 PEMT TAPT1 IFI27L1 UBE2S SKA3 NELFE STOML2 LAMP5 BLCAP NCAPG GGT1 LRPAP1 PSMB2 DIAPH3 KCTD7 RRM2 CTNNAL1 BIRC5 PLK4 CHLSN C1QC EDEM2 KIF4A YIF1B LTF PLK1 CADM1 CSRNP2 ZNF84 LDLRAP1 ENAH SEPTIN4 GNRH1 FEN1 VOPP1 SRSF6 NDUFAF1 GPAA1 B4GALT2 TOR3A KCNN3 CHAF1A PDIA4 NEFH ANXA2R SEC61G TRAF5 MSR1 CYP2R1 DNAJC16 ENTR1 CSRP1 HJURP TK1 LNP1 MOB3B SDF2L1 KTI12 MCM2 TUBA1C IKBKB SOCS5 HERPUD1 MSANTD2 TUBG1 HDLBP PRSS53 NUP37 NSDHL SLC35B1 FDXR RFC2 SFPQ GAS6 NR2C1 EBNA1BP2 ZNF789 CIMAP2 PRDM1 KIF23 GLMP POC1A FNBP4 ZNF35 SLC7A5 PYCR1 S100A9 FOXM1 HIBCH LMAN1 ZNF10 OTOF SEC24D CENPN RPN2 BHLHA15 CHID1 G6PC3 POP7 C18orf32 HASPIN ZXDB MAPK8 MPO ELP2 HP1BP3 NDUFS2 ARHGAP42 TARS2 ZNF329 YIF1A ZDHHC12 ARHGAP11A CCNG2 YKT6 TGFB3 KPNA2 KMT5A ADAM22 FMNL3 SRP54 ZNF419 ZBTB18 NAALAD2 ORC1 YWHAE E2F2 CAVIN1 COL24A1 BCKDK SNRNP48 HMBOX1 CDC25A EME1 SEC11C ADRM1 TMEM214 TP73 HSP90B1 DHCR24 CFAP44 TENT5C APOBEC3B SLC2A5 GYG1 TXN TMED9 PPP1R13L PSMC3 TNFRSF13B CKAP4 GMPPB CLPB DNASE2 MYO1D AURKA TMEM208 CD38 DEPDC1 SEMA4A TIMD4 MANF IDH3A CA5B DNAJB11 ZWINT DCPS MARCHF9 KIF2C ARSK CCDC51 ZNF836 TXNDC11 HYAL2 MMP9 GAPDH PNPLA1 UBE2J1 KRABD4 XBP1 JMJD7-PLA2G4B PREB RYK ODC1 PDIA6 MYDGF MRPL38 MRPS18A GAL3ST4 SEC24A CENPU KDELR2 AURKB ZNF473 TMED1 PSMD2 KLHL14 CALR WDR59 RRBP1 DNAJC1 ALG14 ZNF540 ENAM LCN2 APOBR GOT1 ENHO TGIF1 TACO1 OPLAH CENPF SELENOS SESN3 TUBA1B GPRC5D PMVK PSMD8 CDC6 DDOST POLA2 GCSAM PDHA1 RSRP1 SPHK1 CRELD2 CENPW TMEM258 SUN1 ZNF211 SEC31B TMEM25 ZNF248 TSLIG3A ROMO1 TBC1D4 OIP5 SSR3 IDH2 HSPA5 TIMM10 SETD6 TRIB1 RGS3 SRPRB NT5E NDNF BMP8B SSR1 KDELR1 TIPIN ALDH1L2 ENTPD7 NDUFS6 BAK1 XCR1 GTSE1 BRCA1 ZMAT3 ALG13 RAD54L ELL2 TIAL1 SMAD4 GARS1 E2F8 PCYOX1L GCNA ISOC2 GALE HROB SPCS2 NRBP2 KLF9 SKA1 MZB1 GALNT2 GMPPA CHIT1 SIL1 SLC39A7 ZNF319 HARBI1 EPC1 AGAP6 P4HB ARPP21 DCUN1D2 ERLEC1 LRRN3 ITM2C CCNL2 PRMT5 AFMID LMAN2 NACC1 ZFP28 ZBTB25 CYP2U1 NLRX1 MLEC BYSL EIPR1 DDX39B H2AJ SRPRA SDF4 WDR19 CLSPN STIM2 CX3CR1 CCR9 CDC20 GGH CDT1 RUVBL2 CHPF RABAC1 EVI5L CD63 YIPF2 HID1 JCHAIN FBH1 TCTN1 CHAC2 ID1 SPATS2 C1QA DEPDC7 SEC13 GPKOW CBX6 OLFM4 RBM20 GPC1 SSR4 CREB3 CENPM IL11RA NME1 ZNF622 MRPS12 AUNIP CDCA5 UAP1 SLC22A23 MCM4 PPIF RNASEH2A NUP43 CREB3L2 SRM EPB41L5 ZNF862 FKBP11 PLEKHA1 ZNF282 HMGB3 MRPL28 ALYREF RPN1 SMYD2 NOG FAM117B PMM2 ENO1 TOMM40L CAV1 SLC35D1 TERT KLHDC8B SLC16A10 KEAP1 CAMP MMP8 PRC1 SEC61B SELENOK BIK PLAAT2 KLHL3 CCNB1

Column: Table_2.xls-Table_S2_acute_-_convalescence-Unnamed_1
Genes (555): NEFH PDIA4 BUB1 CDCA8 KRABD4 TMED9 CKAP4 CINP SLC1A4 LNP1 ENAH FDXR OTOF OIP5 CENPN APOBR SLC16A10 ZMAT3 UBE2C CENPW HSPA5 GPAA1 ENHO SEC24A LMAN1 CCR10 SPCS2 CLPB TNFRSF25 ALG13 LCN2 ADAM22 SEC61B BRCA1 AURKB EXO1 RPN2 SELENOK SLC39A7 TXN TRIB1 STT3A KMT5A CYP2R1 CTNNAL1 MPO PDIA6 HJURP C17orf67 MMP9 SDF2L1 E2F8 S100A9 JMJD7-PLA2G4B CSRP1 TNFRSF10D ENAM KCTD7 HYAL2 EBP CHIT1 NSDHL ALDH1L2 REXO5 ORC2 HNRNPAB SFPQ CLSPN SMAD4 SKA1 KDELR1 BCKDK GALNT2 C1QB ANKLE2 ISOC2 C22orf39 COQ10A POC1A CAMP DCUN1D2 TNFRSF13B PLOD1 CAV1 ZNF329 BAK1 PRDX4 UBE2S CCR9 MCEMP1 TIMD4 FAM117B KPNA2 GGH TUBB4B MZB1 ATAT1 EDEM2 GLDC MYO1D KIF4A HP1BP3 RNASEH2A CIMAP2 WDR59 BIRC5 PLEKHA1 ZNF836 TMEM25 TP73 TK1 GMPPA TERT TIAL1 SKA3 TIMM10 CENPU HPDL KIF11 FEN1 HERPUD1 PEMT ALYREF GALE PRDM1 SRP54 C1QC SLC16A14 RABAC1 YIF1A TGFBR2 NLRX1 HARBI1 SLC46A3 STXBP2 RAD51 ZNF10 PRDX1 ORC1 NDNF WDR19 B3GNT9 ADRM1 ZBTB18 ZDHHC12 YIPF2 CHEK1 IRF4 SHCBP1 PLAAT2 ATP5F1B B4GALT2 LDHA DHCR24 BMP8B RSRP1 ZNF419 GAPDH BLCAP C18orf32 CRELD2 POLA2 PLK1 CCNB1 JCHAIN TRAM2 MMP8 SLC22A23 SLC35B2 NSMCE3 CDC25C CCNG2 PNPLA1 CSRNP2 CTSD KIF2C CBX6 TXNDC5 ENTR1 ACTMAP GCNA GGT1 SEMA4A CENPF GPANK1 GAL3ST4 HMBOX1 TENT5C ZXDB ERLEC1 TMEM258 GOT1 EVI5L LRRN3 CDC20 DEPDC7 PPIF H2AJ NDUFS2 ZNF540 COPE ZNF862 SPHK1 SPATA24 MCM2 IDH2 SETD6 E2F1 SLC2A5 DERL3 E2F2 CD38 ABCB9 SLC35B1 CYP2U1 LMAN2 HID1 APOBEC3B SSR1 UBE2J1 KLF9 NOG CFAP57 CCDC86 ST7 DCPS EPB41L5 SEC31B CALR DNASE2 SLC7A5 MRPL28 SEC24D BOD1 NME1 ARSK GARS1 CD177 ROMO1 PRMT5 MYL6B GPKOW ARL10 ZNF789 ADAMTS5 ARHGAP11A G6PC3 TRIP13 TOR3A CCDC69 H1-2 GBA1 RBM20 RAD52 SURF4 CD200 SMYD2 ZNF319 ZNF473 SESN3 PRC1 MYBL2 BYSL ZNF84 SSBP2 CDC25A TMED1 NOL4L TUBA1C PSMC1 MALT1 CAMK2D TNFRSF17 KIF23 NACC1 RETN SRPRA DUSP5 HSP90B1 HASPIN IDH3A SLC44A1 CHPF NUGGC RFC2 GMPPB MYDGF MSANTD2 C1QA TKFC G0S2 MSR1 TGFB3 NAALAD2 NAPEPLD MRPL12 SUN1 CNKSR1 KLHL3 RPN1 STIL TTK SIGLEC1 DISP1 GINS2 CAVIN1 ZC3H12A STOML2 DHDDS CA5B SEC61A1 NUP43 DNAJC16 ZNF248 TIPIN FICD SRPRB NT5E LRRC59 CD63 RBM5 GPC1 TBC1D4 TMED2 ALAS1 PRSS53 ZBTB25 TMEM255A H1-10 KCNN3 MRPL38 ZFP28 PSMD2 HROB NDUFAF1 MCM4 CLDN12 PYCR1 CFAP44 CHLSN ZSWIM7 PSMD8 AUNIP AGTRAP CDCA5 GTSE1 TSLIG3A DEPP1 IKBKB CADM1 DIAPH3 TARS2 SPATS2 SEC11C PDIA5 SLC35D1 SRSF6 SH3RF1 CENPO IL11RA IFI27L1 VOPP1 RAD54L RIPOR3 POP7 FCER1A SIL1 CDCA3 ZWINT SEC13 MAN1A1 CALU CHAF1A PDHA1 SEC23B SSR3 DEPDC1 CX3CR1 DDX39B SOCS5 TRABD2A YKT6 TBL2 BHLHA15 PPIB AARS1 HEMK2 HM13 LAMP5 PSMB2 AGAP6 SYPL1 NELFE ARF4 KDELR2 PSMB6 PRTN3 LDLRAP1 PRDM11 DNAJC1 MLEC SEPTIN4 ANXA2R RYK PMM2 ALG5 CREB3L2 TRAF5 CDC6 RIMKLB GINS4 ZNF35 FKBP11 PHGDH ITM2C TAPT1 TUBA1B UAP1 BIK NT5DC2 GLMP MRPS18A PSMD4 ORMDL2 PSMD14 ESCO2 CEP128 TMEM208 FOXM1 NCAPG FH GALK2 GAS6 XCR1 SSR4 CHAC2 CHID1 KLHL14 GCSAM EBNA1BP2 HDLBP GPRC5D TXNDC11 NUP37 EIPR1 XBP1 NR2C1 ARPP21 YWHAE SPAG5 CENPM GPR84 CHAF1B FNBP4 ZBTB46 CCNL2 ELL2 GYG1 ADA IRF2BP2 RUVBL2 MELK GSTZ1 RRBP1 LTF AFMID RRM2 KTI12 TGIF1 SRM PBX4 CCDC51 EMC7 ODC1 TMEM214 KEAP1 PLK4 ALG14 KLHDC8B CDT1 CUZD1 OLFM4 OPLAH ENTPD7 ZNF282 EPC1 NRBP2 FBH1 YIF1B PMVK DNAJB11 TACO1 KIF18B UHRF2 ENO1 KIF24 NEU1 CIT ZNF404 HMGB3 LMNB2 SDF4 PSMC3 PPP1R13L MOB3B ESPL1 LGALS1 SEC61G PCCB ELP2 LRPAP1 HYOU1 P4HB ARHGDIA CLPTM1L PREB CSTF2 NDUFS6 COL24A1 MAPK8 TOMM40L PSMB7 HIBCH CREB3 UCK2 TUBG1 FMNL3 LUC7L AURKA ACOXL SNRNP48 PSMD7 POMP BTG1 MRPS12 MANF ARHGAP42 LILRB4 STIM2 MDH2 RGS3 SELENOS MARCHF9 ZNF622 RBM48 DDOST EME1 PLXDC1 PKMYT1 PCYOX1L CDKN2C COPB2 GNRH1 TCTN1 ZNF211

Column: Table_2.xls-RV_accute_vs_Vaccinated-Table_S2_Differentially_expressed_genes_between_acute_RV_infected_children_and_vaccinated_according_to_Deseq2_corrected_by_age_and_gender
Genes (415): CREB1 PGLYRP1 HIBCH CD320 GATD3 NDUFB7 TYMS PDIA5 DDOST BAK1 SNRPC YIF1A IL6 FLVCR1 KDELR2 PPIB EZH2 FAM117B GPR19 LMAN1 PMM2 DEPDC1 KTI12 GPR84 TOMM40L SHCBP1 CD38 SEC13 PINLYP TMEM106C PDIA6 NDUFB10 PTTG1 NDUFA8 LRRC59 CAMP YIPF2 CCR10 TEC TROAP MYL6B SLC35B2 GMPPB PERP PIK3R1 TUBB4B ETFB KCNN3 MAPRE2 ZNHIT1 PRMT1 CLPTM1L ZWINT TCN1 LDHA PRDX2 KIF2C ALG14 MANF AURKB PROB1 EIF5A MPO SURF4 GGH RBM45 LMAN2 PRKAG1 SLC35B1 CCDC144A ISOC2 LTF AMOT UROD TUBA1C SRR MOXD1 CABLES1 H2AJ TRAPPC2L MMP9 CISD2 CTPS1 AKT3 MRPL16 ADA SPATS2 PLEKHH3 HPDL TXNDC11 HMGA1 MYO1D PLAAT2 CHIT1 BPI HMGN2 CHMP7 IL1RAP ICA1 LMO4 ELANE UBE2S STK16 SLC9B2 CTF1 RFXANK ALG5 XBP1 PSMD8 KPNA2 MSL2 SKA1 CYC1 IRAK1 IFRD2 PREB NDUFS8 ESPL1 ID1 CCDC174 MRPL54 RUVBL1 NDUFB9 GPAA1 FDPS ERG TENT5C NUP37 CCNB2 HAX1 STOML2 OIP5 FEN1 PMVK UBE2J1 GSTM1 TTK CYBRD1 TIGD2 PSMD13 ANAPC11 HASPIN SEC61A1 DNAJB11 GAPDH CROCC2 CEACAM6 G0S2 CACNG6 PHF20 ATP2B1 ASNS DEFA4 UAP1 ORMDL2 SUCLG1 ZFP36L2 EBNA1BP2 NDUFS2 AP1S1 CA5B MYO9A POMP LCN2 RNASE1 TBL2 PTGER4 SEC11C B4GALT2 ARHGAP32 ZCCHC14 PDE4DIP VPS25 RASSF8 CYCS CEACAM8 PSMB2 RAB13 UBE2C GADD45A CHAC2 CD300LD TRAM2 TMEM147 SPCS2 CDCA5 VOPP1 MRPL23 HBD MRPS2 HMGB3 COPS6 KNL1 BUB1 CHCHD2 PAFAH1B3 CAVIN1 TAF4 KRT5 TUBG1 RHBDD3 CYSLTR2 E2F2 ZNRD2 MPDU1 CASS4 PSMB6 CDK13 EIPR1 SKA3 MRPS7 PEMT ZFP30 HMBS FH H1-2 COX5B WDR18 RHEBL1 TGFBR2 FZD1 HSP90B1 TIGD3 RGPD8 SPCS1 CIAO2B EMC7 DHDDS ZBTB18 NOL4L ATP5MC3 C1QC SLC4A3 DTYMK SRM MRPS12 SLC1A4 COX8A B4GALT3 EPC1 PYCR1 PHB1 POC1A C20orf96 ABCB9 SDF2L1 CDKN2A TXNDC16 TNFRSF17 BCL2L12 NR3C1 ITM2C AURKA JCHAIN DCTPP1 PSMB5 CAPN5 GMPPA ALYREF PNP SNRPA CDT1 SLC4A10 ADAMTS5 STEAP1B FAM13B TMEM208 CALR CFAP57 CENPM SLC2A5 KMT5A TMED2 RANBP1 RUVBL2 PUM2 SLC7A6OS ATP5F1B TRMT6 DCTN3 NELFE GPANK1 H2AX CENPW MYDGF NDUFAF1 HJURP MCEMP1 RNASEH2A SNRNP25 AZU1 ISCA2 PRTN3 SCAND1 GLDC S100A12 TNFRSF13B GPT2 IFI27L1 POP7 CRISP3 C1QB RNF144A TMED9 CHPF ALG1 NT5E CTNNAL1 DERL2 PHF24 MRPL20 BIRC5 PSMD4 TSPEAR MACC1 SCIN POLE2 REXO2 CCNF CHEK1 GADD45GIP1 BIK LAMP5 OLR1 GAR1 ARF4 JAGN1 MPG CCNB1 CLPP COX5A RABAC1 CCR9 MSTO1 NDUFAF3 EXOSC4 RPS6KB2 TRIP13 RFTN1 RABGAP1L RETN DMAC2 FMNL3 RGL4 CDC6 BPGM EEF1AKMT1 CREB3 KLHL14 CCDC51 UBALD2 PDIA4 PRDX4 SLC35F2 SSR4 CRELD2 TFDP1 MRPL2 DIAPH3 RRM2 FOXM1 ZNF79 MT1X MZB1 PSMC1 UCK2 PAQR8 OLFM4 DYNLRB1 NME1 MMACHC CDCA3 EBP FKBP11 DCPS CDK1 SERTAD2 E2F1 ABCA13 BHLHA15 CCN3 ELL2 TMEM258 ZDHHC12 MRPL37 FAM174C RCAN3 OPLAH DTWD2 SEC61G CREBL2 TK1 ALDH1L2 B3GNT9 ATP5MC1 SLC16A14 DUSP5 MMP8 SEC61B APOM COL17A1 SSR3 CALU ERLEC1 NDUFB4 EIF2B3 NCAPG PLK1 PARPBP SELENOS CHLSN TOR3A SELENOK PCNA SPAG5

Column: Table_2.xls-RV_accute_vs_Vaccinated-Unnamed_7
Genes (416): TIGD2 CDKN2A CD300LD MYO1D DERL2 RGL4 UBE2C NDUFS8 CCDC51 TMEM106C SSR4 RFTN1 PPIB TXNDC11 IRAK1 CDCA5 TUBG1 TENT5C ERG ITM2C KIF2C NDUFAF3 SHCBP1 FLVCR1 TROAP GMPPB DUSP5 ABCB9 CYC1 KPNA2 CENPM SCAND1 NT5E PHB1 NDUFB7 GAPDH IL6 MRPS12 OLFM4 GSTM1 ADAMTS5 CHIT1 HBD MRPL2 MRPS7 CHMP7 HIBCH TK1 SNRPC RHBDD3 E2F2 ARF4 CREB1 LMAN2 SEC61A1 CCDC174 SLC1A4 FMNL3 SLC4A10 FAM13B CHCHD2 SNRPA MRPL37 PTGER4 MYL6B DEFA4 AURKA ZNRD2 TRIP13 JAGN1 CCR10 UBE2S CDK13 FAM174C GPANK1 FZD1 TNFRSF17 PLAAT2 GADD45A RNF144A TBC1D7 CCDC144A SDF2L1 FDPS NUP37 CHAC2 UBE2J1 FAM117B CD38 KTI12 ISOC2 PSMC1 STK16 CROCC2 GLDC CFAP57 CISD2 SEC11C SELENOK MRPL23 LCN2 APOM SLC35F2 RGPD8 CYSLTR2 NDUFA8 YIPF2 LRRC59 CACNG6 SEC61G DNAJB11 HSP90B1 CREBL2 IFI27L1 TTK CCN3 TMEM208 MPO RRM2 TYMS LAMP5 SRR PLK1 MYO9A PMVK COX8A C1QB RPS6KB2 ZBTB18 C20orf96 ZCCHC14 H2AX PDIA6 GATD3 TEC ALG14 SLC16A14 TNFRSF13B KLHL14 EXOSC4 TXNDC16 MCEMP1 CHLSN NDUFS2 KRT5 B3GNT9 EEF1AKMT1 SRM CDCA3 RETN SLC9B2 PYCR1 CCNF SLC35B1 MACC1 CTNNAL1 ALYREF SPAG5 MT1X LMO4 KCNN3 FH EIF2B3 TRAPPC2L CYCS BAK1 PARPBP TBL2 PTTG1 PINLYP POMP GGH TMEM258 PAQR8 CASS4 RCAN3 ATP5F1B PRMT1 CEACAM6 HJURP BHLHA15 TMED9 NME1 TCN1 DTYMK XBP1 POLE2 DCTN3 PDIA5 RNASEH2A SCIN AP1S1 RFXANK ZNF79 GPR19 SPATS2 DCTPP1 IL1RAP IFRD2 CENPW MAPRE2 DEPDC1 CRELD2 KMT5A HPDL AKT3 SERTAD2 NDUFB10 ANAPC11 BPI SLC35B2 PSMB6 DHDDS PGLYRP1 VPS25 TMEM147 DCPS KNL1 DMAC2 MYDGF RAB13 ADA ELANE PROB1 ATP5MC1 SKA3 RUVBL1 PLEKHH3 UROD TMED2 SELENOS CCNB2 CEACAM8 RASSF8 DTWD2 LMAN1 CIAO2B PDE4DIP G0S2 OPLAH MRPL54 HMGN2 TRAM2 CLPP IGL H1-2 SSR3 MANF CALU CRISP3 ESPL1 FEN1 CDT1 AMOT ASNS ZFP36L2 CALR HMBS PMM2 EPC1 RANBP1 CLPTM1L FKBP11 REXO2 COL17A1 MSL2 TOR3A ATP2B1 MRPS2 EIPR1 SLC7A6OS RHEBL1 SUCLG1 PDIA4 B4GALT2 ARHGAP32 TRMT6 POP7 ZNHIT1 RABGAP1L HAX1 COX5A COPS6 PNP PERP CREB3 ETFB PSMD4 RNASE1 KDELR2 CD320 SURF4 PCNA CA5B HASPIN CABLES1 UBALD2 COX5B MSTO1 CDK1 MMP8 PRDX4 LTF MPG VOPP1 MPDU1 TUBA1C PHF20 RUVBL2 SLC2A5 SPCS1 CHEK1 ICA1 TSPEAR MRPL20 CAVIN1 LDHA PAFAH1B3 ALG5 UAP1 PSMD8 EBP PRKAG1 SNRNP25 AZU1 GPT2 GPR84 TFDP1 GPAA1 TGFBR2 DYNLRB1 RABAC1 ELL2 ORMDL2 ABCA13 CYBRD1 PIK3R1 E2F1 C1QC DIAPH3 PHF24 CTF1 EBNA1BP2 CTPS1 STOML2 MMACHC UCK2 H2AJ BPGM PSMB2 NOL4L NCAPG CAMP BUB1 ZDHHC12 RBM45 JCHAIN SPCS2 BCL2L12 ALDH1L2 WDR18 PRTN3 SEC13 OLR1 DDOST ISCA2 ERLEC1 NR3C1 ZWINT EZH2 TAF4 SLC4A3 AURKB TOMM40L EMC7 GADD45GIP1 MOXD1 MMP9 EIF5A PEMT HMGA1 CHPF NELFE OIP5 SKA1 CCR9 CCNB1 BIRC5 YIF1A MRPL16 CAPN5 ATP5MC3 ZFP30 NDUFB9 PUM2 NDUFAF1 TUBB4B NDUFB4 S100A12 BIK B4GALT3 POC1A FOXM1 ALG1 GMPPA PRDX2 PSMD13 PSMB5 STEAP1B MZB1 PREB CDC6 GAR1 SEC61B TIGD3 HMGB3

Column: fimmu-11-580219.nxml--Ensembl_ID
Caption: healthy controls, RV acute and convalescent children. The algorithm found a nine-transcript signature ( **Table 1**)  Genes included in the nine-transcript signatureMMP8DOCK4CCL25TMEM217TSPEARHBG2STPG3NRARPEBLN2
Genes (9): EBLN2 TSPEAR STPG3 NRARP HBG2 TMEM217 CCL25 DOCK4 MMP8
